Paper: PMC7193553
Gene lists read by software from the paper's tables and supplementary files (Rummagene). Names were converted to human gene symbols, whatever the organism studied; row order is not kept.

Column: 41598_2020_Article_64074.nxml--Deletion
Caption: All together, in single and multiple cycles, 1**2**  Features of the deletions obtained in the random deletion cycles. Genomic coordinates refer to the MG1655 genomeD1D2D3D4D5D6D7D8D9D10D11D12
Genes (7): MAB21L3, DIO3, ACKR2, USE1, DIO2, UBA7, CENPX
